Paper: PMC7189550
Gene lists read by software from the paper's tables and supplementary files (Rummagene). Names were converted to human gene symbols, whatever the organism studied; row order is not kept.

Column: 13073_2020_730_MOESM5_ESM.xlsx-SD_Exome_SNVs-Unnamed_2
Caption: copy-number aberrations from the exome and whole-genome cohort can be found in Additional files **5**  Additional file 5. Somatic mutation calls from the exome and whole-genome cohort analyzed in this study
Genes (433): CAMK2G, KLHDC8A, PRRX2, A1BG, BBS12, MSN, IDH3G, PHF21A, GOLGA8T, KRTAP9-8, ALK, HNRNPUL1, CASP10, NBPF20, GTPBP1, RYR1, LINGO3, OR13C2, ABHD17A, FAT3, TPST2, APOBEC3F, PDK4, SPDYE2, APP, OR5T2, SPANXD, FAM209A, DEPDC5, OSBPL1A, HRH2, NPIPB15, OR5A1, LMNB1, ZNF468, MT-CO1, ANKS1A, CMIP, OR4M2, NPY2R, WDR81, AWAT2, LOC102724197, TPCN2, PMPCA, CEP170B, SPOCK3, ZNF717, DENND11, YWHAE, EFNA1, PCGF2, ASB10, ZNF98, RBM5, KRTAP5-4, VPS13C, STAB2, CHTF18, CAPN8, GPN1, ODAD2, PDZRN4, RXYLT1, SRPX, PSG2, LPCAT3, PCDHA5, GABRA5, TJP3, PPIL6, TRIM42, NRROS, NBPF14, PHF3, SYNE1, TACC1, ERVV-1, ANKHD1, BMX, MUC12, COL4A1, ZFHX2, COPZ2, SLC15A3, MTTP, ULBP2, PLEKHA7, H2BC12, RTP3, PCDHB3, SLK, EIF4A1, PCDHB2, PRB4, L1CAM, SIDT1, SPACA9, TRIM51, MAP3K1, JMJD4, GPAT2, MYO16, CYTH3, SPOUT1, MT-ND4, ANP32A, NATD1, OR8G5, C4B, RPS12, MC5R, CDC27, CSMD2, CBLB, C11orf68, PLCB4, ZNF219, KRTAP9-4, CACNA1H, MUC4, CBARP, L1TD1, LIPK, VSIG10, NPAS4, SHANK3, TNXB, NWD1, KRT10, TDG, MT-ATP6, ICAM1, DDIT4L, SLC7A1, NSL1, POTEH, PRB3, EPB41L3, SDHA, FRG2C, MST1, IGSF3, ZNF208, IGFN1, PRKD1, CSF2RB, APOBR, CNTN5, POTEJ, KIR3DL1, KRTAP5-8, MICAL3, GJD4, ATXN3, NBPF12, CACNA1F, KHSRP, WBP11, NBPF1, RAD50, LSP1, ROBO3, ZNF423, CLEC4G, MUC6, KIR2DL1, CPNE4, OTUD4, PDAP1, ZSCAN5C, TLK2, SYT16, ISCU, PRAMEF4, PTHLH, TRPC7, ACE, MAML3, MUC2, LTN1, PIGN, CPAMD8, DMBT1, LRRC63, SPAG5, ZNF71, METTL2B, ADAMTS18, PRKDC, LAMC3, JMJD1C, EPHA6, HDAC7, DCAF11, KCNC1, GRIN3A, OR2T29, ADAM21, CCDC14, THAP12, ERAP2, HERC2, CTDSP2, TTN, HLA-DRB1, TEF, RBM46, MUC20, B3GLCT, PTPN3, L3MBTL4, OR13C5, NDUFS3, PCDHA11, FOXD4L1, SPTLC2, ADAMTS5, OR1J4, MUC16, CDHR2, PRB2, PXDN, SKOR2, EXT1, LRRC37A, GALNT17, TYRO3, GXYLT1, LRRC4C, MEN1, HYDIN, INO80E, EQTN, OR2T2, TRAPPC11, SPMIP10, RTN3, MT-ND3, OR52K1, HLA-DRB5, ANKFY1, EEFSEC, NIP7, ATP8B3, RBMXL1, CLEC18A, USP7, VCF2, POTEC, ATP5PO, ATP8A2, FNDC3B, DAXX, VCP, PDE7A, IQSEC3, ACVR2A, EXOC8, TIAM2, ATRX, SLU7, PGBD4, CST1, PRP4K, TTC39A, BTN2A1, ADGRV1, KRTAP4-16, KIR3DL2, SMARCA1, CAPN12, CUTC, ARHGEF2, RNF222, FSCN2, POLR2C, ZNF880, SRRM1, FLG, ARSF, TKTL2, P4HA1, PLEK, ABTB3, TTK, TFF3, GK2, PRAMEF11, EDEM2, MBD6, RIPK4, FCGBP, DHX57, KRT8, PCDHGC4, BRIP1, SKA3, ANKRD36, KIR2DL4, PCDHGB3, HNRNPK, OR2T35, AGAP3, NBPF10, DDX11, ELAVL1, WDR44, CSPG4, RNH1, CUEDC1, ELL, PKD1L1, JRKL, MACROD2, HRNR, KLB, IGLL1, PEG3, VWDE, OR5M3, NETO1, ABCG1, LAMA3, OTUD7B, ZBTB9, DUSP5, SERPINB10, ADNP2, KIAA2013, STAT5A, CNGB1, FANCD2, FAM234B, ANK2, ZMYM3, ROCK1, SLC26A8, ZNF525, CEP89, PRSS3, ZNF148, PFKFB3, JAG1, IL37, GNAQ, KIF7, CC2D1B, ZNF691, GPHN, CR2, NPSR1, YBX2, TBX10, SMC4, COPS2, DSPP, DENND2A, ABCA13, PPP1R18, PCSK1, TMED2, TSPYL2, OOSP1, KRT84, TKTL1, UGT2B11, NUFIP1, ADGRL2, GNPTAB, LHX3, GJA1, DCAF8L2, ZNF99, RHPN1, POTED, GGT1, RBMX, LRP1, F5, NUP50, AQP12B, IGF1R, PKP4, CYP2A6, KBTBD3, ZSCAN5B, FBXO24, PPFIA4, JADE2, CYFIP2, NAT10, CHD9, BRD8, SLIT2, RASSF5, AKAP11, HACD1, METTL8, ADGRE3, WFDC10A, VPS13D, NME7, PCDHGC5, ASAP3, TRIP10, MXD4, KCNU1, GDF5, KRTAP4-7, SLIT1, TPTE2, RYR3, FRG2B, CPB2, RANBP3L, TP53, PCMTD1, OR2AP1, ZDHHC11, RUNX3, TLN1, SELP, NECTIN2, U2AF1, JPH1, DTWD1, COL4A3, CELF4, SPN, ARL5A, NLRP5, ABCA8

Column: 13073_2020_730_MOESM5_ESM.xlsx-SD_Whole-genome_SNVs-Unnamed_1
Genes (13): PTEN, MEN1, ARID1A, DAXX, SETD2, BCOR, DEPDC5, DST, PRRC2A, KMT2C, ZNF292, TP53, ATRX

Column: 13073_2020_730_MOESM6_ESM.xlsx-SD_GENIE_AF_Estimates-Unnamed_1
Caption: from the exome and whole-genome cohort can be found in Additional files 5 and **6**  Additional file 6. Cellular fraction estimates of SNVs from 43 samples from the AACR GENIE v1.0 cohort as well as the exome and whole-genome datasets generated in this study
Genes (65): KMT2D, SMAD4, IDH2, RARA, MED12, SETBP1, FANCL, ARID1A, IRS2, KMT2C, DST, ATRX, PRRC2A, NF2, TP53, HRAS, IKZF1, FLT1, TET2, BRD4, PMS1, PRKDC, PLK2, CDC42BPB, SF3B1, RHEB, SETD2, TSC2, ZNF292, BRCA2, KMT2A, KDM5C, VHL, CBL, MEN1, MDC1, CDH1, NTRK3, ROS1, CCND1, TLR4, TSC1, FLT4, BCOR, DIS3L2, KDM6B, KLF7, REL, DEPDC5, GRM3, NOTCH4, AXL, DAXX, PRDM1, PTEN, NF1, CREBBP, GATA6, PPP2R1A, POLE, DOT1L, BARD1, EPHA5, DNAJB1, RPTOR

Column: 13073_2020_730_MOESM4_ESM.xlsx-ST3_Mutations-Unnamed_2
Caption: 19 samples. The exome cohort consisted of whole-exome sequencing (WES) paired with RNA-seq across **4**  Additional file 4. Supplementary tables for the manuscript
Genes (237): CUTC, ZNF468, KHSRP, TRIM51, IGFN1, PRAMEF4, GOLGA8T, SPMIP10, ATP5PO, NSL1, SHANK3, NME7, NAT10, AQP12B, SMARCA1, DDX11, ZSCAN5B, KRTAP5-4, ZNF99, VSIG10, GRIN3A, IQSEC3, GGT1, HLA-DRB1, PDAP1, MICAL3, PLEKHA7, MUC2, OR8G5, YWHAE, ZNF717, WBP11, THAP12, PCMTD1, DSPP, KIR3DL2, MUC12, PPIL6, GABRA5, B3GLCT, CYFIP2, KIR2DL1, CAPN12, KRTAP4-7, HERC2, TKTL2, PHF21A, OTUD4, APOBR, TLK2, DCAF11, CSPG4, ANKHD1, ABCA13, MEN1, CR2, ANKFY1, GPHN, SMC4, SLC26A8, FAM209A, ZNF71, OR5A1, EXT1, GNPTAB, PDE7A, RYR1, PCDHGC5, TTN, ZNF880, PRRX2, BRIP1, DAXX, OOSP1, PCDHGB3, MUC16, SDHA, CLEC4G, PLEK, SLC15A3, TACC1, PRP4K, PCDHA5, FBXO24, POTEJ, CELF4, COPZ2, HYDIN, MT-CO1, HLA-DRB5, A1BG, NBPF14, ACVR2A, BBS12, GJA1, TRIM42, RBM5, ACE, MUC4, TPTE2, L3MBTL4, PCDHA11, UGT2B11, ZNF219, LAMA3, COL4A1, OR52K1, RPS12, PCDHB2, RANBP3L, KIR2DL4, CBARP, OTUD7B, TRAPPC11, OR2AP1, ABCA8, POTED, MC5R, CYTH3, ZSCAN5C, C11orf68, PKP4, DENND11, TYRO3, OR2T2, ATP8A2, STAT5A, RYR3, TKTL1, PPFIA4, CCDC14, PPP1R18, TP53, DUSP5, MACROD2, USP7, DCAF8L2, SPAG5, ODAD2, ADNP2, RBMX, LMNB1, ZNF98, ABCG1, LRRC63, FSCN2, ROCK1, ATRX, TDG, ZMYM3, PRKDC, WFDC10A, ZBTB9, NWD1, F5, EDEM2, PRB4, PIGN, ATP8B3, NBPF12, ERAP2, PMPCA, GJD4, PRSS3, NBPF1, MUC20, NRROS, TRPC7, CBLB, DEPDC5, CAPN8, H2BC12, ZNF148, TMED2, PRB3, TTK, RAD50, L1CAM, CACNA1H, ICAM1, EFNA1, SPTLC2, GXYLT1, CPB2, FRG2B, WDR44, ABHD17A, OR4M2, SLC7A1, APP, COPS2, LHX3, VCF2, PKD1L1, MXD4, ADGRE3, CMIP, SLK, P4HA1, HDAC7, ANK2, VPS13C, ERVV-1, ADAMTS18, NPAS4, BMX, OR2T35, PTHLH, IL37, DDIT4L, KCNC1, KCNU1, EIF4A1, NATD1, ZNF208, IGSF3, JRKL, POLR2C, PTPN3, CUEDC1, CDC27, CNGB1, KRT84, RBMXL1, TTC39A, SKOR2, CPAMD8, IGLL1, SPOCK3, AGAP3, KRT8, SPACA9, TJP3, PDK4, SPOUT1, EEFSEC, ZNF525
